Gene lists read by software from the paper's tables and supplementary files (Rummagene). Names were converted to human gene symbols, whatever the organism studied; row order is not kept.

Genes (1711): LARP1, WNK1, HNRNPL, EME1, WDR20, MED12, EIF5B, DPYSL3, PRKACA, SIN3A, ATL2, RTN3, MTCL1, PALM, NDRG2, RTF1, CEP68, SNIP1, VIPAS39, OGFR, PSMF1, SRRT, NUP153, PRPF38B, ADD1, CPSF7, RERE, TRAF2, OSBPL11, TRIP10, PHF8, TACC3, ERRFI1, CDCA3, AKAP13, ALS2, RABGAP1L, BCL2L12, AATF, MPHOSPH6, IGF2BP1, SH3GL1, AKAP12, EDC4, TOR1AIP1, ADSL, C17orf75, PACS1, ARFGAP1, DNAJC17, FHOD1, RRP1B, RANBP3, CASZ1, PDHA1, ADAM22, RABEP1, CHD8, CBX5, ERCC6, ZNF608, INTS10, PGRMC2, EIF4H, WAC, ABL2, PARN, CNOT12, RBM15, YWHAQ, MTMR6, PTPRE, CLPX, FOXK2, ATN1, EIF1AD, CYBRD1, AHCTF1, RETREG3, CHMP3, EXOSC9, SDK2, ZNF652, ZNF768, LEO1, FKBP15, RPS3, CRTC1, CHL1, DUT, RBL2, ARHGAP1, RAB8A, IRS1, LRRFIP1, VDAC2, SMIM13, SLX4, IGF2BP2, EXOC1, SMARCD2, PSME3, RBM14, EPHA2, OGA, SLC39A3, ADD3, VPS13D, ARHGAP12, USP47, RBM19, NMT1, GBF1, ARAP1, BAG6, VAPB, TOP2A, PATJ, RCOR3, PSMA3, BIRC6, PAFAH1B2, BRD9, PSMD9, RAB7A, RANBP10, SSX2IP, C2CD2L, TFDP1, ARID3B, EIF2A, WDR11, MCRIP1, MAPT, KLC1, CALU, HJURP, EVI5, PTPRA, AKT1, SF3A1, STT3B, PRKD2, PRRX1, ACSS2, TACC2, TACC1, RALGAPA2, BAP1, CAVIN1, NGFR, WDR33, AAK1, NOPCHAP1, PDS5A, UFD1, BDP1, CAAP1, PPHLN1, SP100, PEX14, ARHGAP35, SMARCC2, STK11IP, CHLSN, MAD1L1, ANK3, ATRX, CEP131, ATF7, XPO4, CLASP2, NUP35, TFIP11, RPLP2, CEP170, ZC3H14, MYO5A, LRRC47, NELFB, TLK2, CAMSAP3, WDR75, LRWD1, POLR1G, AFDN, WRAP53, API5, ZNF316, SMN1, MRTFA, MMACHC, FAM117A, SNRNP27, FCHO2, PTS, AVEN, EIF3B, USP10, CCDC82, AGGF1, TXNRD3, SEC61B, HS1BP3, PDYN, EPRS1, CLK3, KGD4, ZMYND8, SRSF3, PRKAR1B, PRKAR1A, TCF3, SUPT16H, DAP, DCP1A, TMEM87B, KMT2B, DTD1, BUB1, SUZ12, NPM1, SRSF8, STK10, RNF213, KAT8, PSEN1, TAF6, CLTA, EIF4EBP1, DDHD1, WIPI2, TAF7, ZC3H13, THOC1, PROSER2, INTS13, SNTB1, LARP7, TOMM70, MIOS, TMPO, VIRMA, UBE2J1, DTNBP1, RAD18, MYEF2, OTUD5, MARCKS, RNF20, SLC12A2, HAUS6, PPIG, RECQL5, CPSF1, PRKCA, DARS1, SON, PHF2, PPP6R3, NAA10, SALL2, BAIAP2L1, MGA, CHD2, GYS1, JMJD1C, CLN3, PGM3, BYSL, RRAGC, ACAP2, LUZP1, BCLAF1, SYNJ2, RSRC1, AXIN1, RIOK1, C9orf40, KIF23, WDR77, RELCH, AFF4, ZFYVE19, CEP170B, CFL1, ZFP36L1, TMCC1, ERCC5, RALGAPB, PABPN1, PHF3, TMEM87A, SNRNP70, PYCR2, NHERF1, ZMYM2, LAS1L, KIF3A, GAPVD1, IPO5, NELFE, DCAF8, VCPIP1, NUP160, LSM11, JPT1, GPALPP1, FLNA, ZNF318, WTAP, EIF4A3, MYH10, SH3PXD2A, TAF12, SLC26A2, MACIR, SCAP, MAPK8IP3, GAS2L1, RPS6, HMGCS1, NOP14, NOTCH2, ATP1A1, RIF1, WDR62, JUNB, AMOT, EPHA3, RRM2, DENND1A, WDHD1, RFFL, ATF2, ARFGAP2, SNX1, EIF2B4, SLC20A2, CWC22, SEC62, THAP12, RAB6A, RALY, MACF1, TJP1, MTCL2, VAMP4, RB1, AAAS, PPAN, TNRC18, DMXL1, RBM26, SAP130, YBX1, PCYT1A, PXN, USP28, TMEM201, DSTN, LMO7, GAK, KIDINS220, OXSR1, TIMM8A, SNTB2, XPC, FARP1, TRIP12, PPP4R3A, SETX, PPP2R5D, MICALL1, TCEA1, ARHGEF7, TECPR2, RPL30, MOV10, PANK2, NUP214, MDN1, FLII, KATNA1, FXR2, ATG2B, RRP9, PPID, TSLIG2, VPS51, FNBP1L, PPP1R7, CDS2, HUWE1, APC, SEC22B, KTN1, DDX3X, STMN1, PEAK1, TASOR2, KMT2C, SYF2, MTA2, DNM1L, CPSF2, RNASEH1, REEP4, DHX29, NRCAM, LIG1, KNOP1, MARF1, GRIPAP1, LEMD2, WRNIP1, CERS2, PSMA7, CDK12, GARRE1, ZMYM3, ATXN2L, GINS4, PDCD4, TRIM24, YBX3, SZRD1, PDGFRA, MIER1, ZNF185, DNLZ, CLDN12, RBM20, PPP1R3D, SURF2, ZNF358, BOD1L1, PATL1, MAGED2, MAP3K7, PTDSS2, PCBP2, GTF3C3, USP15, VPS26B, PTPN12, SHC1, DEK, RBM12B, BCOR, MYO9B, NEMF, MAPK14, FANCD2, SSRP1, RBM6, SLC16A1, C9orf78, NUDC, SAFB, EEF1D, SCAF8, DOP1B, FAM174C, AMFR, PNN, LRRFIP2, C19orf47, ACACA, NUP155, SLC35H1, TSC22D4, YAF2, CENPF, PHKB, CDC20, SCAMP3, DDX42, VDAC1, MCM3AP, SCAF4, PAXX, SCFD1, TOM1L1, RAD23B, F11R, CLK2, RRBP1, SLC7A11, DDX51, RBM23, USP9X, ARL6IP4, PBRM1, CLNS1A, DOT1L, PRPF6, EHBP1L1, NUP98, SIPA1, BRCA1, EPB41L2, FNBP4, NHSL3, POLD3, CCDC88A, TRIM28, NONO, ZC3H11A, MEF2D, SKP2, BRF1, ZNHIT3, WASF2, RPS27, CDCA7L, EIF4B, CLASP1, ITPR3, ADGRL2, SPTAN1, YWHAE, BCL2L13, LRCH4, MORC2, VPS50, EMD, EXOC2, CD44, USP8, DCP2, CEP43, POP1, KAT7, POLR1F, SEC31A, GIT1, CARHSP1, USP40, SKP1, EBAG9, SRC, G3BP1, DYNC1H1, ASPSCR1, SETD2, HMGXB4, SPINDOC, EIF4G1, TRPV2, DIDO1, GIGYF2, RALGPS2, RPL34, ZFC3H1, AEBP2, KIF1A, PHKA2, CLDN11, TBC1D1, GPHN, ZFP91, ARID1A, TMOD3, PTMS, NR2C2, GPS1, ARHGEF2, ABLIM1, HNRNPLL, NKTR, PDXDC1, ARFIP1, SNX25, RAPH1, CDC23, MPP2, NDRG3, PTOV1, PKP4, RPS6KB2, BABAM1, PELP1, CIZ1, BICRAL, CLSPN, ERF, IVNS1ABP, ACLY, OPHN1, NAB2, ZRANB2, PPP1R18, PPP1R14A, SNAPIN, ZNF784, SGPP1, LENG8, SRPK1, MFF, CHMP2B, EIF3A, LIN37, ACBD5, SPTBN1, PABIR2, WDR44, ZC3H18, SMARCC1, AIFM1, MYO18A, ZNF687, ERCC6L, RPS10, NAP1L4, RAF1, SREK1, AKAP1, CCDC9, CAV1, BET1L, INTS1, BRD2, BRD8, MCM6, RBM34, AKT1S1, UBAP2L, PARD6G, FUNDC1, COPA, DDX21, HDAC1, FERMT2, PRPF3, SRFBP1, DOCK7, MTX3, HLTF, PAK1, FAM219A, DDX46, LARP4B, MINK1, PBX2, ASCC2, MCM2, GTF2F1, PIAS1, USP6NL, BRMS1L, PHRF1, MDC1, SSB, ARHGAP5, CTTN, RAD54L2, SENP7, TP53BP2, UBR4, TASOR, UPF1, RBSN, ZBTB7A, VCP, MAP3K20, PDE4D, DDX20, ATP13A3, ZNF217, PDE4A, PPIP5K2, NOL9, APEH, UBXN7, RTTN, PHLDB1, HTATSF1, PLEC, SUB1, SF3A3, TOMM22, DIS3L2, HEXIM1, KDM2B, PEA15, HNRNPH1, RPAP3, IQCE, HELB, DCP1B, EIF3J, FUNDC2, MIER2, ARAF, ATP2A2, RBM10, HSPB1, HSPD1, POLR2A, DCAF6, EPS15L1, BCLAF3, AAGAB, CCNL1, MKI67, LMNA, USP39, TBC1D23, DSN1, UBE2Z, SARNP, GLCCI1, PRKAR2A, HSF1, BRD4, CDK7, SRP72, ZNF740, ERBIN, MYO1C, MRE11, BAIAP2, MPZL1, AHNAK2, HNRNPAB, RMDN3, STEAP3, KPNA2, ZNF532, MYSM1, XRCC4, UBA1, KMT2A, SMARCAD1, TRA2B, RBM33, BRD3, LIN52, CDC37, DKC1, NECTIN1, CCNB2, STIM1, DGCR8, SUGP1, STRN, LYSMD1, SRSF11, EP300, HDAC2, WDR24, SKIC2, MON1B, PIP4P2, WAPL, CNNM4, PRKAG2, ABRAXAS1, PSMD2, ROCK2, CDYL, QSOX2, MCRIP2, SRPK2, TTC33, SGTA, WDR26, KIAA1143, STRN3, YRDC, NXF1, DYNC1LI2, EZH2, NUP88, ZYX, CHAF1A, TERF1, DST, NUP210, ATF7IP, NGDN, IRF2BP2, CWF19L2, ESF1, IGF2R, SCML2, RRP12, KDM1B, CLIP1, CHAF1B, CHAMP1, MPHOSPH8, TAF2, TRPS1, ARFGEF1, NCAPG, MTOR, ACIN1, STRIP1, PPP4R2, MXRA7, FBXO4, CAPZA1, MAPKAP1, MIDEAS, STK4, TOPBP1, SERINC1, FOXO3, RFC1, BAZ1A, RBM12, NCAPD2, SDAD1, RBM7, TLE1, RNF113A, NRBP1, PUM2, STUB1, USP48, SERBP1, MICAL3, YWHAZ, MIA3, COG1, FAF1, DDX55, RFX7, SLC1A5, FAM171B, SOX2, EIF2S2, SASH1, ANKRD11, BAZ2A, G3BP2, YTHDF2, THOC3, SPP1, GAPDH, NPM3, CMTR1, CTNNB1, TERF2, REEP3, CDK1, BRAF, ATG4B, AKAP11, CLINT1, SLC38A1, PHF6, UNC93B1, MLLT10, MAGEA4, CIRSR, NFIB, NSFL1C, NCAPH2, UNG, AKAP8, CASC3, DIP2B, GATAD2A, ZCRB1, ANKRD12, C1orf52, BMS1, BBX, DAXX, FAM177A1, ZNF280C, NFRKB, MED19, THOC2, USP20, CHTF18, NF1, XRN2, PTPN1, RSRC2, CHD4, RALGAPA1, DDX24, CPD, NMD3, LRBA, SSBP3, RAD50, RNF214, YLPM1, NSUN2, ULK1, CLASRP, DDX41, ABI2, SMARCE1, ILF3, PKN2, MPRIP, AP3B1, MEPCE, FMNL2, RABL6, UPF3B, FAM193A, LATS1, ZC3H8, MAP1A, HSP90B1, CTNNA1, ANAPC1, CSTF2, TRAFD1, MED9, NOLC1, FIP1L1, TGOLN2, RAVER1, FAM53B, CAPZA2, PLEKHG2, NAB1, TRIM33, OFD1, LAMTOR1, ZBTB40, ZC3HC1, DFFA, PTMA, MAP1S, MAVS, STX4, SH3KBP1, GNL1, ABCC5, MAP2K2, HNRNPDL, SURF6, PAXBP1, TWF1, BRPF1, EGFR, REPS1, TLN1, NSL1, RALBP1, GMPS, H1-5, MSH6, TTF1, CLUH, KRI1, SND1, ZNF281, PCM1, NACA, PRRC2C, LAT2, PHACTR4, CUX1, PDLIM4, ANKHD1, NOM1, EIF5, ATXN2, PTGES3, MYBBP1A, MTFR1L, NCOR2, WASHC2C, PPIL4, PI4KB, CENPA, UBL7, EAF1, DPM1, BAG3, CCDC86, ADAM9, PABIR1, SMC3, EP400, CHD9, THUMPD1, CTR9, MAF1, PHAX, ARID4A, COPB2, ITSN2, RPS6KC1, PRKDC, ZDHHC5, NAP1L1, NUP93, ZDHHC20, TBC1D9B, HDAC4, GPBP1, DNAJC5, ITPRID2, RPRD1B, RPS3A, SF3B2, CGN, EPB41, XPO6, RAB11FIP1, PSIP1, MFAP1, NOP56, CAV2, ENO1, PCDH7, PRPF31, ZNF639, UIMC1, MYH9, CCAR1, TERF2IP, SFSWAP, U2AF2, CDC5L, HSPA4, NIFK, CNOT2, WIPF2, PDS5B, ZNF609, FANCE, MCMBP, ARHGEF11, TMX2, LRCH3, SNX27, SORBS2, UTP3, SLF2, CCM2, SORBS3, C2CD5, PGAM1, MICAL1, UTP14A, SCAF1, VIM, MIER3, PRKAB2, ZNF638, CRK, PDIA6, RBMX2, POU2F1, TPD52L2, RPL23A, CCNY, FKBP5, MAPK3, PURB, TLN2, MCM10, NBN, KDM2A, MTF1, TBC1D22A, RBM39, ARRB1, WDR70, SRSF10, RIC8A, STK3, ZFR, KRR1, SLU7, NASP, CTDP1, MAPK1IP1L, GOLGA5, SLC9A1, NEDD1, MIA2, NMT2, CBARP, NHSL1, TSPYL2, ABCF1, DNAJA1, CTPS2, PRMT3, GIT2, RRP15, SLTM, ANKRD13D, STAT1, ETV6, PRKRA, GDAP1, UBE2O, HMOX1, HDLBP, HNRNPUL1, LARP4, IWS1, URI1, SAP30, NIBAN2, R3HDM2, RBMX, STK26, USO1, KIAA0930, CTNND1, HNRNPK, ABI1, TJAP1, MGME1, SUMO1, SOWAHC, ANKS1A, PNISR, SAMD1, TAF10, SRSF1, TP53I11, RER1, GDI2, JADE3, MED24, PUM1, GTSE1, ARHGDIA, YTHDC1, PSMD1, TMEM94, CDC42BPB, CCDC85C, PALM3, SLC4A2, ARHGEF26, NUMBL, MCM4, USP14, NFIC, LASP1, PODXL2, TMEM230, TAOK1, SRRM1, TMEM51, HEXIM2, ADNP, FYTTD1, PML, SRSF5, TFDP2, NFATC2IP, ILKAP, CD2BP2, ARGLU1, BNIP3L, GCFC2, SART1, TTYH3, ZNF830, SLC4A1AP, TPI1, ANLN, FGD1, KHDRBS1, TRAPPC12, POM121C, OSBP, HSD17B4, TK1, SBNO1, EHMT2, POLE3, DCUN1D5, CEP112, DVL3, IRF2BPL, DENND4C, SKA3, LSR, HNRNPA2B1, LRP4, WWTR1, EIF4ENIF1, RCC1, EIF3H, IARS1, HMG20A, PFKFB3, PAGR1, FAM169A, UBR5, USP7, OTUD4, ZNF655, RBM17, TCOF1, TBX3, PWWP2A, ATAD1, HABP4, HSPH1, SART3, SIK3, STAG1, RLF, ARHGAP32, GPATCH1, DLG1, DHX34, RTKN, BPTF, MATR3, FAT4, PAK4, CCAR2, HNRNPC, INPP5F, WEE1, EEF1AKMT1, PPA2, FRYL, ZC3H4, SUCO, SLC39A6, PRKAB1, CERS6, BSG, ADAR, HSP90AA1, PPP1R12A, MAP1B, SMG1, GPN1, LEMD3, PIK3C2A, MAP4K4, SAMD4B, CHD7, BMI1, TPR, PRR36, ANK2, BNIP2, PTPN2, TFPT, MTA1, RTN4, RNF185, SF3B1, MAPK1, ABCC4, RPRD2, DDB2, ATAT1, UTP18, NUCKS1, CTNNBL1, PRPF40B, ZNF219, GTF3C2, PCF11, DBN1, HDGFL3, TCEAL3, RICTOR, LIMCH1, BRF2, PNMA8A, HIRIP3, CERS4, PPP6R1, MTDH, SPAG9, NUP107, PIEZO1, PHF21A, PRPF38A, ATG16L1, BACC1, NBAS, SUPT6H, SMARCA1, C1orf35, GSE1, ALDOA, PGK1, TMSB4X, SENP3, MAP7D1, RPS6KA1, MPLKIP, PYGO2, ZNF592, TBC1D10B, EFTUD2, TRAPPC10, WRN, MECOM, VGLL4, RANBP2, GOPC, PPFIBP1, PAK2, CCNK, MAML1, FRA10AC1, RAB12, NUFIP2, STIM2, EDC3, EML3, PRDM10, DDX47, KLC2, NRDC, CDK11B, IRF2BP1, RBM8A, SYNRG, ILRUN, FOXK1, ZNF106, NUP58, MPHOSPH10, NSRP1, STX6, DDX10, ATP2B1, COASY, GTF3C1, TLE3, FAM117B, SET, TADA3, KANSL1, TMEM209, PKP2, HARS2, SYNJ1, RCOR2, TOPORS, PNPLA2, ARHGAP4, DCTN2, NCKAP5L, SRSF9, LSM14A, NEDD4L, MTBP, H1-3, HDGFL2, TMEM131, GTPBP4, SAP30L, PRPF40A, SF1, CDV3, CDK13, RAD9A, ARHGAP17, SRSF6, PAICS, ZBTB21, SYAP1, FKBP3, HNRNPUL2, CNNM3, BCKDK, EIPR1, STAU1, RBL1, RANGAP1, ITSN1, PHC3, SRSF2, SYMPK, CIT, RELL1, PRDM2, SSH2, USP34, CARMIL1, EEF1B2, PRRC2A, ASH2L, PPP1R10, TP53BP1, ISCU, CHCHD3, ISL2, PRR12, BET1, RPS2, EMSY, TGS1, NELFA, FAM234B, BLTP3A, SAP30BP, DHCR7, TPX2, SLC35B2, GOLGA4, RAB3GAP1, CDCA8, MED1, TMX1, ESCO2, SMC4, YAP1, MTRES1, RBM15B, MLF2, LPIN2, WBP11, ZMYM4, ABRAXAS2, ARID4B, ZC3HAV1, SETDB1, PIAS3, KMT2D, HNRNPA3, EAPP, PHC2, KHSRP, TIPIN, ASAP1, WWOX, RPTOR, EIF4G3, NOP58, SMG7, SNRNP200, TALDO1, ZBTB3, RBM25, SUPT5H, TICRR, ESYT2, TBC1D5, CANX, FTSJ3, NUP50, CHD3, POLDIP2, CAVIN2, RAD21, DVL2, TOX4, PRPSAP2, NAF1, EPHA7, GATAD2B, SIRT1, ADD2, NCAPD3, KIF11, SUDS3, SRGAP2, SETD1A, BCL7C, CTPS1, SUPT20H, MTMR2, MRGBP, ZNF579, RBBP6, CAMSAP1, IKBKB, SACK1H, THRAP3, PCDH18, PACSIN3, PCBP1, CRTC2, SEC16A, HNRNPD, SETD5, FBXL20, ROCK1, YY1, PKD2, EHBP1, SLC39A10, HACD3, TIAM1, NKAP, GPATCH2, PRRC2B, CUL4A, FXR1, RSL1D1, DPF2, POGZ, KHDC4, DNAJC2, MAP4, FAM76B, NRBF2, MARK2, CHERP, YTHDC2, CAMSAP2, INF2, EIF3G, ISY1, SNX15, ANKLE2, XRCC1, OCIAD1, SNW1, ADAM17, PNKP, OSBPL9, ARK2N, MAP3K2, PPFIA1, RBBP5, MARCKSL1, KDM3B, NOL4L, SCRIB, XRCC6, CIC, CCNYL1, PBXIP1, RUBCN, RBM5, BLOC1S3, EI24, LIG3, FAM114A1, RETREG2, SMG9, HNRNPA1, TGIF2, CCDC6, SAC3D1, PWP1, WDCP, AHNAK, FAM53C, EPN2, CFL2, ALKBH5, PARD3, H1-2, PPP1R35, KSR1, MAP2, NOL8, MYC, USP24, DYNC1LI1, MYPN, H1-10, NOP2, VCL, HNRNPU, RANBP1, ATG9A, NES, ANKRD17, TOE1, HP1BP3, TFAP4, TMX4, GZF1, BCKDHA, ZNF446, DENR, NIPBL, PLEKHA5, NUCLEOLIN, ASAP2, PRP4K, MLLT1, CEBPZ, MSL3, RCOR1, RPS6KA3, EEF2, ENSA, RHBDD1, SMARCA5, TPMT, QSER1, SLAIN2, JUND, SPEN, EPS15, CDC26, CDC42EP4, L3MBTL2, OSBPL8, DHX16, GJA1, LMNB2, PDAP1, HDGF, EEF2K, PGRMC1, TXLNA, PI4K2A, BCR, ASMTL, SPIRE1, RPS17, WDR4, LNPEP, UTP20, KAT6A, NCOR1, CCNH, MAX, PCNP, ARHGEF18, PIAS2, SLC4A7, TRMT1, REPIN1, BAZ1B, TNS3, ARHGEF16, AGFG1, LSG1, LMNB1, TMF1, ANAPC4, BUD13, DNMT1, KPNA3, IBTK, HERC2, BICRA, AMPD2, MARK3, SQSTM1, CRTC3, EPB41L1, COG4, MIEF1, PA2G4, TRA2A, EML4, IFNAR1, EFHD2, TIMCC, HCFC1, MFSD6, SDE2, SRSF7, DDX54, DAPK1, GPATCH8, EFR3A, RLIM, RAPGEF6, NUMA1, HNRNPM, PFKFB2, WIZ, GTF2I, NUP188, RHBDF2, CAD, FNDC3B, RPL12, DNAJC21, DNAJC1, BCL9L, RAB11FIP5, TOP2B, DBNL, PRKAR2B, ILF2, SIPA1L1, U2SURP, SCAF11, KDM1A, NOC2L, LIN54, HMGN1, ARFGEF2, THOC5, PRCC, SH3BP5L, KIF2C, GTF3C4, CAP1, LIMA1, YEATS2, RIOK2, SRRM2, YJU2, MCRS1, AKAP17A, ENTR1, TPD52L1, MCM3, CCDC43, ARID3A
Column: 41698_2022_296_MOESM3_ESM.xlsx-3-Gene_names
Caption: We were able to quantify 10,47**2**  Supplementary_table_2

Genes (523): EPHA7, DOK1, PPHLN1, ANXA1, PPP1R12A, ARHGAP35, WRNIP1, BRK1, CCDC6, ATP1A1, KHDRBS1, RPL38, SNRNP70, PXN, PTPRA, ZNF207, FAM20B, NUCB1, TTC12, RPL17, ZMYND8, HNRNPA3, PHB1, DLG3, GJA1, MAGI1, ATAD2, GPRC5C, ABL2, YES1, NEDD9, ANXA5, PGAM1, TCHH, RBM10, DNAJA1, PLCG1, PDXDC1, NSFL1C, IRS1, DNAJC2, PPP1CA, RPS11, NUCKS1, LMO7, TJP2, HNRNPA1, LIMA1, BAIAP2L1, DDX5, PALLD, VCL, GAB1, MAPK14, VASP, TOM1L1, YTHDC1, FRK, LDHB, ABCG8, PTPRZ1, ABI1, PIK3R3, RPL12, G3BP1, ERBB2, ALDH1A1, TNS3, CPD, MAP1B, FGFR4, JAML, NANS, ESYT1, HABP4, STAM2, CSNK2B, CLDN11, COBLL1, NIPSNAP1, ARHGAP12, CRKL, CDV3, PJA2, LDHA, ISOC1, TWF2, TUBB, RTF1, RFFL, U2SURP, PALMD, PRDX1, LAMA4, CYCS, MPP1, EIF4A1, SIRPA, BCAR1, FXR1, PRRC2B, PRPF8, PIK3R2, CTSK, CORO1C, ENO1, SET, SRP14, MAPK12, TAOK1, SRSF11, CTNND1, RIPK2, G6PD, SH3PXD2A, MRPL19, CHERP, AHCY, MARCHF5, SDC4, HSPA4, VSTM4, DCTN2, CNN3, NCK1, EPHB3, HNRNPDL, SLC35D2, RPS17, NUCLEOLIN, ERRFI1, EMD, HNRNPD, CENPE, PDCD6IP, GPRC5B, TBCA, ATIC, PSMC1, GSTP1, PTBP1, APLP2, TMEM106B, SDC1, NAXD, DMD, ABL1, HSD17B4, SRRM1, PPP5C, SCAF8, HNRNPA0, CDC5L, NKD1, RAPH1, HNRNPK, GOT2, CYB5R3, SMC1A, ZFP62, TLN1, CDK1, HSPD1, SRSF9, RCN1, PIN4, TTN, ROCK1, AKAP8, DNAJC8, MAPK9, PPA2, RALY, HIPK3, PALS1, SRSF7, DGAT2L6, DYRK3, HNRNPF, TPR, EML4, PPP1R11, HYDIN, MATCAP1, PDLIM1, HNRNPL, NUDT3, TNFRSF19, PTTG1IP, PLPBP, F11R, CUX1, POF1B, CRK, RPL35A, PKM, PLCG2, PRRC2A, C5orf15, CTTN, FUS, PSMC2, TMED10, STAT3, KHNYN, VIM, CRIP2, RAN, NDUFB10, TARS1, TENT5D, PBDC1, NPM1, INCENP, RPL8, SNAP29, RPL15, TRA2B, RAD18, SH3GLB1, ACE, LCK, PURB, HSPE1, G3BP2, PIK3R1, LAMP1, INPPL1, NES, HMGB1, SLC1A5, ENAH, ZCCHC9, SPRY2, SRRM2, MYH9, PPP1CB, EIF4B, LSR, KATNB1, CALU, GIT1, SERINC5, MAPK13, CFAP298, GADD45GIP1, HNRNPA2B1, TMED9, NHLRC2, AKR1C2, SFPQ, TRIM28, TCOF1, HSPA6, KRI1, IK, PCDH7, ISYNA1, GAD1, TYK2, AKR1A1, SON, CDK2, ITSN2, PTBP3, SPTAN1, HNRNPU, PTPN11, HNRNPC, TOM1L2, MTHFS, IQGAP1, TNS2, NPHP3, GANAB, CRACR2A, PEBP1, RPS10, EPS8, SHB, MAPK11, PDAP1, CAVIN1, ERCC6L, ZNF133, PPIA, NONO, HNRNPR, DNAJB1, MDH1, GCN1, MTPN, CPNE1, SDCBP, HSPA4L, ANXA11, RPSA, TMEM192, HBS1L, SSBP1, CDK5, YBX1, PDIA4, SYNCRIP, CUL2, TMTC2, EIF4A3, FAF2, RAB13, RPL4, YWHAE, ELAVL1, RABL6, PRKRA, NRG1, SUMO1, RACK1, SPAG7, OCLN, DHX15, PFDN6, SLC38A2, MPZL1, PHPT1, TBCB, SPRY1, FUBP3, ASH1L, HP1BP3, SLC25A16, CC2D2B, PTPN6, SF3B2, SSB, RPL18, TXNRD1, RCN2, EMG1, STAM, FGFR1, TAGLN2, ATG101, DBI, STOML3, UROD, TRA2A, SLC4A7, RPL7A, HGS, SYK, BCAR3, EPB41L1, KPNA6, CCDC110, RIN1, DHX9, PRP4K, STAT1, RPS24, PDGFRA, CD2AP, RSF1, FRS2, FGFR2, PARD3, LASP1, IMPDH2, FNBP1L, YEATS2, STIP1, PEAK1, PRRC2C, MAPK1, DRC11L, EPHB4, GOT1, AHNAK, RPL21, WIPF2, PKP4, PLD3, CACYBP, TUBA1C, IFNGR1, ATXN2L, TJP1, CRIP1, HNRNPM, SPATA22, ERP29, PSMA6, CEP89, EPHA3, VDAC1, CASKIN2, MNDA, ALDOA, LYN, PIKFYVE, GRB2, PPA1, RPL27, SF3A3, LIMCH1, VTA1, DCXR, EPB41L2, SLC4A1AP, CDK3, PSMA2, LAPTM4A, APLP1, PCYT2, MAPK7, ABLIM1, RBM14, CLTC, EEF1B2, PHF6, FKBP4, SPRY4, YWHAZ, BAG3, ACLY, PTPRE, SLC14A2, MYH10, FLOT1, KRT18, ERH, CBL, NUDT5, ZYX, SEC16A, TNK2, ABI2, APP, ANKS1A, GAB2, AMOT, RPS21, RAB7A, HNRNPH1, MATR3, SHTN1, C11orf52, SRSF3, PHB2, PYM1, GUK1, PPP1R18, DLG1, AFAP1L2, ATP5F1B, EIF1, SMC3, ROBO1, HNRNPUL2, CHSY1, PITHD1, BUD31, RPS2, PRKCI, SLC39A3, CPNE3, CILK1, BCS1L, PDLIM5, S100A10, BCR, RAD51C, ANKRD26, EPHA2, ROBO2, WASL, ZC3H15, ANK3, CPSF6, PRPF31, CCDC50, ADGRG6, ACTN1, GTF2F2, PGM2L1, H4C1, ACOT7, CAP1, MAPK3, TPX2, SERBP1, IBA57, PCDH18, JAK2, KIF5B, DCBLD1, BCLAF1, PGK1, ZFHX3, DBNL, CFL1, RASSF1, ZNF687, PTK2, RASAL2, EIF2S1, TOM1, SRSF1, HSPA8, RBM3, EFHD2, TKT, CTPS1, ATM, RERE, PAPSS1, RPS13, ZNF598, NUCB2, LMNB1, GJC1, HSPA5, DPYSL3, HINT1
Column: 41698_2022_296_MOESM3_ESM.xlsx-4-Gene_names; 41698_2022_296_MOESM3_ESM.xlsx-5-Gene_names
Caption: We were able to quantify 10,47**2**  Supplementary_table_2

Genes (1583): MCM6, OPHN1, WDR77, IQCE, PRKAR1A, TMOD3, SCAF4, NOLC1, HNRNPD, WRN, AFDN, POGZ, MIA3, TOP2B, NEK4, STK3, YWHAZ, UTP3, PSMA3, PHF6, ATF7IP, CHAF1B, SNRNP200, SAP130, EPHA3, DYNC1H1, NEMF, VCL, MIER3, KHSRP, NAB2, AKAP13, PDGFRA, TERF2IP, GPATCH2L, TTC33, TAF7, DDX10, RAB6A, SART3, HNRNPC, PHAX, INA, REPIN1, ZFYVE19, KIF1A, THOC3, SETX, MTMR2, SOWAHC, RAB8A, TRAPPC12, PATL1, CIT, CCNK, SNX25, G3BP2, HNRNPUL1, DYNC1LI2, LARP4B, CLDN12, DNMT1, EPN2, FBXL20, RALY, RNF20, MFAP1, IGF2R, SMC3, GRIPAP1, KAT7, SYAP1, ZNF532, ARHGEF2, LSM14A, BBX, FNDC3B, PPFIBP1, SLC9A1, SLC4A2, RNASEH1, ARHGAP5, HLTF, SRRM2, ABI2, ADSL, CHD9, INTS10, ZRANB2, ARHGAP32, CLIP1, MYEF2, FXR2, CASZ1, EEF2, PRRC2B, SDK2, CUL4A, TMEM94, PTOV1, RRAGC, KMT2A, TRAFD1, ILF3, SRP72, SSB, TIPIN, LIN37, ATG4B, RNF220, HEXIM1, ATL2, PDHA1, RAVER1, CEP112, ERCC6, ERCC6L, SLF2, PPIG, EIF4ENIF1, EPHA2, KIF4A, RLF, EME1, TPD52L1, CERS4, BCL2L12, ZC3H4, RANBP10, HSPA4, PLEKHA5, RBM23, MYSM1, HSF1, ARHGEF11, SF3B1, TOX4, RSRC1, FARP1, PIAS1, ERC1, LRRFIP1, DNAJA1, NELFB, SPTAN1, MCM2, EIF5B, MRTFA, DENND4C, TSC22D4, FNBP4, VGLL4, OFD1, FOXK2, DIDO1, LASP1, RIF1, WDR4, PPP2R5D, MIDEAS, IPO5, PHRF1, LYSMD1, ADD3, SAMD1, FTSJ3, ZNF281, NUP160, RSL1D1, SCRIB, SH3GL1, DCAF6, MED12, ARHGAP35, EPB41L1, FAM234B, MARK3, TTF1, AEBP2, CDC42EP4, APEH, VIM, PALM, ZNF639, RCOR3, EML4, WDR11, KRI1, EXOC1, ATXN2L, RALBP1, AP3B1, ITPRID2, FAT4, ESF1, VPS50, THOC1, SNTB1, ZNF219, BOD1L1, HNRNPK, GTF3C2, TRIM24, GPN1, GJA1, PDE4A, PAGR1, OXSR1, ZBTB7A, TCOF1, XRCC6, MLLT1, CEP170B, RB1, DPM1, NEDD4L, SAFB, CCNYL1, HMGCS1, PIAS2, MDC1, OSBPL3, STIM2, SMARCAD1, TOP2A, CDC37, LRWD1, SNAPIN, CDYL, MACF1, STX4, SYMPK, SUGP1, MED24, POM121C, OTUD5, DPF2, ATAT1, INTS13, CCNB2, SRC, ASAP1, CTNNBL1, PWP1, UBAP2L, RPS3, SRSF11, RBM12, LARP4, SUPT20H, FAF1, ADNP, DHX34, PRDM2, VCPIP1, DDB2, SH3PXD2A, MARF1, ERF, SLC35H1, ARFGEF1, RBM34, TPX2, CCDC8, CTTN, PHF3, EEF1B2, MATR3, SMARCC1, PRKAB1, SSBP3, VCP, SH3BP5L, MOV10, SUB1, ALKBH5, CAP1, FYTTD1, GORASP2, SETDB1, TBC1D9B, LRBA, ARRB1, ZYX, RPAP3, MSH6, FXR1, JUNB, GBF1, CWF19L2, MAP1S, RFX7, MLF2, NSRP1, MAPT, LIMA1, FBXO4, CLASP2, BSG, ATXN2, YTHDC1, OGA, HNRNPUL2, ZNHIT3, H1-5, FUNDC1, BET1, SND1, MAP4, SCAF8, RNF185, CDC23, ARL6IP4, PIEZO1, PNN, CLPX, THRAP3, RALGPS2, SLC39A6, ZNF106, SF3B2, PPIL4, LAT2, MAP4K4, SYNJ1, AKAP17A, CHD7, RPS6KA3, CCNL1, RELCH, CDK13, KPNA3, SNIP1, RRBP1, RAD9A, LNPEP, ROCK1, NASP, PKN2, SZRD1, ADAM22, PRKAR2B, PPP1R14A, CCDC9, CDCA7L, FKBP3, WDR33, ARHGEF18, RBL2, TJAP1, CHMP2B, CLN3, WWOX, PPAN, UPF3B, MTA1, PSMD1, CHMP3, DVL3, BPTF, TRAF2, NELFE, SIRT1, EDC4, WIPF2, RETREG2, IRF2BP1, PRKCA, SUPT5H, ZNF592, ITSN2, BCL7C, CLK2, CENPF, MTMR6, TCEAL3, SAC3D1, ZNF687, JADE3, SENP3, SEC16A, MPHOSPH10, INPP5F, CLINT1, VDAC2, GINS4, RIOK2, PABIR1, CLK3, NUP153, DDX21, MTRES1, NSL1, U2AF2, SIPA1L1, RPS10, HMGN1, CIRSR, ASCC2, ZMYM2, MYBBP1A, CANX, MYO18A, AGGF1, HTATSF1, CNNM3, CDK1, BAG3, SMC4, SOX2, STMN1, YEATS2, POLD3, RRP9, RBM33, DFFA, BYSL, SRFBP1, MYO9B, TFDP1, HNRNPA1, PPP1R12A, DBNL, WRNIP1, CARHSP1, ANKRD17, CHERP, YTHDC2, XRN2, PSEN1, RCC1, MAPK3, DDX54, EGFR, HDGFL3, MTDH, MIER1, ZNF740, PPP6R3, ZMYM4, CPD, CPSF2, DDX51, ATF7, DBN1, BMS1, PAICS, DCP1A, DCP1B, ABI1, MPLKIP, EMSY, PXN, TJP2, CDK7, WAC, BRD9, PI4K2A, C2CD2L, ZNF280C, MAML1, ZNF830, CDV3, AFF4, PABPN1, CEP170, CLASP1, ZNF358, ESYT2, ARID4B, SF3A3, JUND, WDR20, BAP1, AAAS, RHBDF2, SET, MAPK1, RBM8A, KDM2A, KSR1, UNG, PATJ, SKA3, PLA2G4A, SYNJ2, SERBP1, ATF2, TRAPPC10, ISCU, DNAJC2, FAM117A, STRN, BRF1, RPS3A, VPS13D, USP7, GPS1, TBC1D10B, XPO4, STX6, SNW1, PGM3, COASY, SLC16A1, SRSF2, IVNS1ABP, NHSL3, NECTIN1, CARMIL1, FLNA, SNX27, PEX14, ABLIM1, PBRM1, NMT2, NUFIP2, APC, RALGAPA1, TOR1AIP1, LEMD3, USP39, MTF1, ZDHHC20, CRTC2, RPRD1B, SNTB2, NUCKS1, CTNNB1, LSM11, DDX47, CCDC86, TP53BP2, DNM1L, KIAA1143, GATAD2B, MINK1, SPP1, NRBP1, PAK4, EFTUD2, ILKAP, PAFAH1B2, PPIP5K2, BUB1, NIBAN2, CAVIN1, HERC2, PBX2, LMNB1, EVI5, TCEA1, BCOR, NIPBL, PDIA6, EP300, DOT1L, BAIAP2L1, RFC1, NUCLEOLIN, MPHOSPH6, LRCH3, ZBTB3, DSN1, RBM25, RBM26, RRP12, PUM2, EIF2A, TIMM8A, CLNS1A, CRTC3, CWC22, RPS6, SLC39A10, TBC1D1, ENSA, ASH2L, ABCF1, PAK1, NPM3, ILRUN, SBNO1, NUP214, EIF4B, CAD, UPF1, ZC3H11A, GATAD2A, ACSS2, SASH1, SLC39A3, SUPT6H, HDAC1, CCDC85C, SETD1A, STIM1, ATP13A3, VPS51, TFPT, LIG1, ZNF655, TOMM70, FOXK1, LIG3, PPP1R10, USO1, ZMYM3, GPHN, PAXX, STK26, MAVS, PSMF1, BLTP3A, KMT2D, MAGEA4, TMEM87A, PFKFB2, WNK1, DIS3L2, ZNF784, G3BP1, STRIP1, OSBPL11, SLC7A11, INF2, NUP107, NKTR, STK10, RIOK1, KHDRBS1, DENR, CDC42BPB, OGFR, MAP3K2, FAM117B, CMTR1, RPL23A, WIZ, GYS1, ANAPC4, GTF2I, BCKDHA, KIAA0930, PML, PNKP, MTX3, PRRC2A, DOP1B, ZC3HAV1, ZNF446, RHBDD1, DOCK7, ASMTL, ATG2B, SARNP, HCFC1, NIFK, CTNNA1, NAF1, RAPH1, NUP210, JPH1, HNRNPH1, PKD2, MARCKSL1, BACC1, SMG9, PRP4K, FAM219A, SRSF10, MKI67, RAD50, PA2G4, LEO1, CNNM4, TFAP4, YAF2, ACLY, COPA, THOC5, EIF4A3, BCLAF1, KNOP1, WWTR1, PKP4, UBE2J1, IBTK, SCML2, DCTN2, LARP7, RPL34, OSBP, HNRNPA2B1, PTDSS2, CDCA8, ZFC3H1, SPTBN1, VIRMA, PCDH18, SMG7, LAS1L, ARFGAP1, ENPP4, ZFP91, PLEC, MTBP, PHLDB1, EPS15, CHLSN, LMNA, ZC3H13, YIPF2, IRS1, CTPS1, RANGAP1, CLDN11, MCM3, PRKACA, NOL9, PACS1, FKBP15, SEC61B, NFIB, THUMPD1, NBN, SQSTM1, HARS2, RNF113A, LMO7, RAD23B, FAM53C, VAPB, NACA, HJURP, TERF2, SEC22B, MYH9, ADD1, AMPD2, EEF1AKMT1, ACIN1, BCL9L, CLUH, RPTOR, GLCCI1, EPHA7, RBBP6, NMD3, DTD1, SIN3A, RBM5, YRDC, SON, MCRS1, MAP2K2, PYGO2, CAPZA2, GAK, PDS5A, ZNF768, WEE1, HUWE1, UTP14A, FLII, MED19, TSPYL2, UBR5, MCRIP2, NELFA, AHNAK, LIN54, FMNL2, BRF2, PABIR2, IARS1, FAM193A, VDAC1, CAV1, KDM1A, CDK11B, ARHGAP12, CDC5L, TMX4, GAS2L1, ZBTB21, RTF1, EIF1AD, KMT2B, BRMS1L, SNRNP70, SCAMP3, CD44, RRM2, REEP4, PRKAB2, PTPRA, DNAJC1, SRSF6, FAM169A, DNAJC5, BRPF1, UIMC1, ANAPC1, TNS3, KLC2, USP6NL, ZC3H18, PTPN12, BRD4, WDHD1, HEXIM2, CIC, KLC4, SYF2, ARHGAP1, SNRNP27, CHAMP1, ATP1A1, TXLNA, SCAF11, RBM17, RANBP1, DPYSL3, CA8, DGCR8, C1orf35, PRKAR2A, ARFIP1, ZNF608, GAPDH, SPEN, LSR, SF1, DUT, STT3B, EML3, U2SURP, PRPF38B, WASHC2C, PRPF31, KATNA1, EHBP1, COPB2, STUB1, BNIP2, ASPSCR1, MAGED2, EIF3G, ARID4A, TGOLN2, SMIM13, FAM171B, TPD52L2, STAU1, ULK1, HNRNPDL, C1orf52, BCL2L13, RFFL, GPBP1, SLC4A7, NEDD1, MPHOSPH8, PCNP, TRIM33, ALS2, ARFGAP2, ZNF652, FAM174C, CCM2, REPS1, CFL1, SUCO, UTP20, AKAP1, SLC20A2, SREK1, NUP155, UBR4, SUPT16H, MYO1C, PPP6R1, HAUS6, SGPP1, BCLAF3, PI4KB, ANKS1A, ADGRL2, CHD4, ROCK2, PPP4R3A, UBA1, AKT1S1, PRKRA, TADA3, HMOX1, TNRC18, EIF2S2, NES, TJP1, UTP18, GTF3C1, PTGES3, MIEF1, NFATC2IP, RAB11FIP1, CBX5, MCRIP1, ATN1, VPS26B, PPA2, CEP131, DNLZ, RPS2, GIGYF2, SMN1, PPID, CFL2, PNISR, SRSF3, OSBPL9, YLPM1, FCHO2, VIPAS39, CNOT12, ARHGDIA, ARHGAP17, PPP1R7, STK11IP, ISY1, ZCRB1, MPRIP, ATP2B1, RBM15, PEAK1, NXF1, BUD13, HIRIP3, ATG16L1, DAP, NAP1L4, RNF213, RAB3GAP1, SPIRE1, SRSF7, HMG20A, YBX1, ANLN, ANKRD13D, PSIP1, DDX3X, NAA10, SSH2, SP100, PRCC, C9orf78, TASOR, CALU, SNX15, SFT2D1, PTMA, SH3KBP1, ZEB2, RER1, SLAIN2, USP48, BRCA1, FNBP1L, BRD8, PSMD2, ARAP1, EAF1, PRRC2C, RBM15B, H1-3, GSE1, USP8, SDE2, CCNH, POLE3, TXNRD3, TSLIG2, DDX41, F11R, CEP43, TRPS1, RBBP5, DYNC1LI1, PDCD4, BAG6, NCAPH2, BAIAP2, CTPS2, ZC3H14, GTF3C4, PTMS, NSFL1C, PHF2, H1-10, ARAF, MTA2, C2CD5, KLC1, MLLT10, HSPB1, TMX2, NGDN, WAPL, PEA15, TMCC1, MAX, SRRT, TRA2B, BRAF, RRP15, KGD4, SUMO1, FANCD2, OTUD4, ARK2N, TIAM1, TP53I11, TLE1, RAPGEF6, USP28, KTN1, TBX3, AATF, ALDOA, SMARCC2, PRDM10, NCOR1, USP10, STRN3, PAXBP1, ERCC5, LARP1, NPM1, USP40, PHKA2, LTV1, RBM19, INTS1, WRAP53, HP1BP3, MARCKS, CAMSAP1, LRCH4, SIPA1, EIF3B, MAP3K20, SSX2IP, TPMT, TMF1, EDC3, RAD18, SAP30BP, MCMBP, RANBP3, OSBPL8, CEP68, TOE1, NKAP, TRA2A, SPINDOC, EXOSC9, FAM53B, MON1B, CAAP1, ARGLU1, ENO1, EFR3A, PELP1, SEC62, WDR44, PRKAR1B, AMOT, BIRC6, EAPP, XRCC1, EPRS1, MRGBP, HDAC4, USP9X, WDCP, SMARCA5, HNRNPAB, MPP2, ARHGEF16, CPSF1, PIP4P2, HACD3, TMEM230, AVEN, SEC31A, PRPF40A, NOP14, TLN1, ITPR3, TPR, MEF2D, PCF11, ZDHHC5, NCKAP5L, SACK1H, PDLIM4, PWWP2A, CAPZA1, SF3A1, PPHLN1, TLK2, EMD, DST, PGAM1, CASC3, PGRMC1, GCFC2, ABL2, ENTR1, GTF2F1, PARN, PRR12, NSUN2, PNPLA2, TMPO, SAP30L, ATG9A, HNRNPU, COG4, ANKRD11, DSTN, YWHAE, PCBP1, LEMD2, CAVIN2, HMGXB4, RAB7A, RALGAPA2, RBM39, GIT1, SLC7A5, CIZ1, KPNA2, MYPN, DCAF8, KMT2C, HDAC2, EIF3H, MAPK1IP1L, XPC, TMX1, JMJD1C, HS1BP3, CTR9, NCAPD2, USP24, SLU7, PANK2, ZC3HC1, PLEKHG2, SLC4A1AP, GAPVD1, AXIN1, SRSF8, EBAG9, YAP1, NUP50, TOMM22, LATS1, TFDP2, SAMD4B, MYH10, EIF4EBP1, MSL3, AKAP8, CHL1, FOXO3, ATP2A2, FRA10AC1, TCF3, QSOX2, CAMSAP3, PDE4D, RLIM, RBM7, TALDO1, TOPORS, RTN4, RERE, ZNF318, NOTCH2, ARHGEF26, PIK3C2A, SENP7, SLC35B2, EPB41L3, SRSF9, EIF4H, PCYT1A, SRSF5, EPB41L2, MXRA7, QSER1, ZFR, AHNAK2, EP400, TACC2, PTPRE, MAPK8IP3, HDGFL2, SALL2, AHCTF1, JPT1, SORBS2, CCAR1, EI24, POLR1F, CERS2, TRIM28, PYCR2, ACACA, SRSF1, PRPF40B, PRPF3, USP20, DDX42, NUP188, SHC1, DTNBP1, CAV2, MORC2, PHF21A, ARID3A, NCAPG, FHOD1, LUZP1, RPLP2, NRBF2, SRRM1, ARHGAP4, ARID1A, KHDC4, CHCHD3, DKC1, CDS2, RBM12B, TAF2, RABL6, RAB12, AAGAB, HDLBP, GPATCH1, RTTN, MAP1B, RBM6, PDS5B, NBAS, RMDN3, BNIP3L, L3MBTL2, MDN1, SFSWAP, TFIP11, DLG1, CHD8, TP53BP1, TACC1, TICRR, FGD1, EPS15L1, RPS6KC1, MRE11, MACIR, WDR70, GOLGA4, NGFR, KAT8, ISL2, KDM2B, SKP1, CNOT2, MARK2, PSME3, ZFP36L1, IGF2BP2, ANKLE2, TK1, TLE3, ZNF638, ATAD1, NF1, CLSPN, EFHD2, ACAP2, TMEM87B, EPB41, ERBIN, BCR, PIAS3, YBX3, POU2F1, ZNF609, FIP1L1, SRPK2, CCAR2, MTFR1L, PSMD9, NR3C1, CGN, SMG1, PRRX1, SCFD1, HABP4, ITSN1, NUP58, POP1, FKBP5, ADAM17, CHD3, UBXN7, ABCC5, ZNF579, PARD3, ACBD5, SGTA, FERMT2, BLOC1S3, NOP2, RIC8A, EIF5, RBMX2, MAPK14, GOLGA5, MAP7D1, NFRKB, YY1, AKAP12, PHC3, FUNDC2, BABAM1, YTHDF2, PTPN2, USP34, ZMYND8, THAP12, NOL4L, HSPD1, XRCC4, GZF1, SARM1, RRP1B, MIOS, MIER2, ANK2, CCDC6, RPS27, WDR75, TRIP10, GPATCH8, ADAM9, RBM10, CCDC82, MICAL1, MAP2, PGK1, NIBAN1, VAMP4, AKAP11, TGIF2, TPI1, EHMT2, DCUN1D5, ABRAXAS2, PDAP1, HSPH1, RAD54L2, H1-2, PBXIP1, HSD17B4, TAF12, ZNF316, RPL12, PRMT3, SMARCD2, UBL7, RBMX, PGRMC2, SIK3, PAK2, OCIAD1, NOL8, RBL1, SCAF1, MICALL1, MPZL1, HNRNPA3, DDX20, LIMCH1, EIF4G1, TMSB4X, NUP98, LENG8, NFIC, NOP56, SLC38A1, SORBS3, CCNY, RAD51AP1, PSMA7, PURB, KIDINS220, MCM4, BAZ1B, GTSE1, ABRAXAS1, KDM1B, HSP90B1, CTNND1, CENPA, EEF1D, IWS1, CDC26, HSP90AA1, GDI2, DEK, RANBP2, PROSER2, LRRFIP2, SMARCE1, EEF2K, ABCC4, TOM1L1, MED1, MAP1A, LMNB2, TRIP12, PCDH7, NDRG2, SDAD1, RABEP1, DDX55, CHD2, KRR1, PPP1R35, SNX1, SYNRG, SAP30, TOPBP1, RCOR1, NONO, PHACTR4, PRPSAP2, TAF10, AIFM1, BRD2, BET1L, TBC1D5, SLC12A2, USP15, MMACHC, CLASRP, CDCA3, RTKN, SETD2, POLR2A, PHF8, SRPK1, SUDS3, CUX1, PRPF38A, NCAPD3, TBC1D22A, CEBPZ, GNL1, AAK1, PPFIA1, TASOR2, REEP3, NUDC, CD2BP2, NDRG3, ANKHD1, SART1, MCM3AP, AGFG1, HELB, SRGAP2, TMEM131, PRR36, RETREG3, SLTM, DTL, NHSL1, EIF4G3, MAPKAP1, ARFGEF2, HDGF, RAF1, ATRX, UNC93B1, KAT6A, EIF3J, FAM177A1, ETV6, DAPK1, PPP4R2, GOPC, NUMA1, RBM14, NCOR2, NRCAM, WIPI2, PRKD2, WTAP, LAMTOR1, SURF2, MEPCE, RBM20, NRDC, SKIC2, PUM1, PACSIN3, THOC2, DMXL1, KIF3A, NHERF1, MYO5A, HNRNPLL, KANSL1, BRD3, DHCR7, YWHAQ, GPALPP1, RELL1, KIF23, NAP1L1, CPSF7, ILF2, CCDC43, WDR24, NOC2L, DENND1A, CAMSAP2, SLC26A2, IRF2BPL, RPRD2, LRRC47, GDAP1, DHX16, IGF2BP1, DAXX, GTPBP4, DDX24, CSTF2, ADD2, MTCL2, MAP3K7, PCM1, TMEM201, MGA, WDR26, IRF2BP2, CYBRD1, RSRC2, CBARP, GTF3C3, DDX46, TGS1, RPL30, TERF1, SSRP1, UBE2Z, ERRFI1, RPS6KA1, SLC1A5, SUZ12, CDK12, CHAF1A, HNRNPL, SKP2, WBP11, ZBTB40
Column: 41698_2022_296_MOESM3_ESM.xlsx-6-Gene_names
Caption: We were able to quantify 10,47**2**  Supplementary_table_2

Paper: PMC9296622 (part 2 of 6)
